Paper: PMC3459866
Source: Rummagene, which extracts columns of genes from supplementary tables. Genes are given as human symbols even where the study used another organism, and not in the table's order.

Column: supp_E12-05-0396_mc-E12-05-0396-s02.xls-S10-Unnamed_1
Caption: Supplemental Materials
Genes (68): MYH6, TOP1MT, GRPEL2, MYO10, MYH10, MYH2, KIF9, PFDN6, TOP1, KIF15, MYH7B, CUX1, PSMC5, STX1A, GNB4, MYH4, CHMP5, CLIP1, MYH7, STX3, MYH3, HSF4, MYO18B, RABGAP1, MYH1, YEATS4, GNB2, MYH11, MYH9, STX11, STX7, ROCK1, HSF2, EVI5, KIF12, SPC24, TFEB, MYO5C, VAMP2, MYH14, MYO5A, KIFC3, KIF21A, NEK11, EEA1, MYO18A, NUF2, CDC42BPA, VAMP3, CLASP2, MITF, VAMP1, GNB3, STX1B, MYH13, PSMC4, EVI5L, NDC80, EPS15, MYO6, MYH8, GRPEL1, KIF14, KIF19, PSMC6, PTK2, GNB1, KIF5A

Column: supp_E12-05-0396_mc-E12-05-0396-s02.xls-S10-Unnamed_2
Caption: Supplemental Materials
Genes (73): SMARCA5, KIFC3, YEATS4, KIF2A, EPS15, VAMP2, KIF5A, MYH1, MYH14, STX1B, MYH2, EEA1, CHMP5, KIF15, SPC25, HDLBP, HSF4, MYH4, CHMP2B, GNB3, NEK11, KIF21A, GNB2, MYH7, VARS2, STX11, KIF12, MYH3, PTK2, VAMP7, VAMP4, GNB1, MYH7B, MYO18B, CDC42BPA, PFDN6, KIF19, MYH8, KIF14, MYO10, SMC5, VAMP1, MYH9, CLIP1, MYO5A, SPC24, MYH13, KIF9, CLIP2, HSPA9, VAMP3, HSF2, ITSN1, ROCK1, STX1A, MPHOSPH10, PSMC6, STX3, CUX1, MYH6, MYH10, MYO6, GNB4, PSMC5, MYO5C, MYH11, CTR9, MYO18A, SMC3, EVI5L, NUF2, ERCC5, VAMP8
